Paper: PMC9220714
Gene lists read by software from the paper's tables and supplementary files (Rummagene). Names were converted to human gene symbols, whatever the organism studied; row order is not kept.

Column: biomedicines-10-01435.nxml--Upregulated_in_Trigonal_Urothelium
Caption: to be more highly expressed in the body urothelium than in the trigonal urothelium (**Table 2**)  Relative levels of expression of individual genes selected from the transcriptome data previously reported as being specifically expressed in human urothelium [7,18]GeneTAC1CCL15THP2RX2TRPV3TRPA1VIPR1CCL13CCL25CCL16CCL27CCL14CHRM4P2RX6CXCL12CCL18P2RX4CXCR2P1CXCR7P2RY4P2RX1P2RX5P2RY8TRPV2CXCR4TRPM7P2RX7TRPM4
Genes (18): CXCL1, CXCL17, CCL22, CX3CL1, CXCL2, CXCL10, P2RY1, CXCL16, CXCR2, P2RY2, CXCR1, TRPM6, CXCL3, CCL2, CXCL6, CCL17, CCL7, CALCA

Column: biomedicines-10-01435.nxml--Unnamed_3
Genes (27): CXCL12, TRPA1, CCL16, TRPM4, P2RX1, CCL13, ACKR3, P2RX4, P2RX7, TAC1, P2RX5, CCL25, CXCR4, CCL27, TRPV2, CCL14, CHRM4, TH, P2RY8, CCL15, CCL18, P2RY4, P2RX2, VIPR1, TRPM7, TRPV3, P2RX6
